Paper: PMC11541570 (part 5 of 6)
Gene lists read by software from the paper's tables and supplementary files (Rummagene). Names were converted to human gene symbols, whatever the organism studied; row order is not kept.

Column: 12276_2024_1289_MOESM8_ESM.xlsx-ratio_0_4_tumor-Unnamed_0
Genes (1264): ACTL6B TTC29 RAPGEF3 SNX14 MLXIPL TOR3A DNAJA4 UMPS PLEKHG2 RASSF8 KIF1A INPP4B SETBP1 TMEM125 ZNF44 ADGB GTF2H1 KDM5C HNMT DGKH HPGD CAV1 NOL8 PKP3 PDPK1 FARP1 MCTP2 KDM2B MSR1 SRSF6 TAF8 TRMT9B CDC27 PDLIM5 TSHR CTNS RAD51 GALC BAIAP2 ADNP MON2 SGCB VPS13B WDR26 MRPL43 EXOC7 ENO3 MTREX ARFGAP1 INPPL1 TTC39C SAXO5 ENDOV MXD3 FILIP1L MRPL33 CHD2 LARP7 KIAA0586 SIDT2 ZNF518A GLT8D1 NUCLEOLIN CSNK2A2 NPRL3 EFTUD2 NAPG LNX1 PALM2AKAP2 UBE2J2 IFT172 FMNL3 JPT1 SGSM2 PDLIM7 OMA1 KIF22 NDRG4 SLC7A7 ETHE1 STRADA IFT25 ZNF326 VEPH1 BDP1 EDNRB GAK VEZT SCLT1 SULF1 SRPRB UPP1 NUP58 CCZ1B BMP1 CTNND1 LRRC23 RIF1 ELL EXOSC10 DECR2 ASZ1 AHI1 KMT5B IP6K2 ZNF396 NIN AKR1A1 TCIRG1 PLPP5 GALNT10 TYK2 AKAP9 CALCOCO1 LRCH3 STAG1 GTPBP10 TARS1 TNS1 IDH2 TCAIM NREP ESR1 CHD6 PACS1 ZBTB40 CUL4A DIO2 ENTPD4 CEP104 MAST1 SLC25A12 VPS8 RASGRP2 ABHD16A ARHGEF9 GANC PARP6 SLC16A14 C4orf36 PDE4D WDR45B ARAF LIG3 SAXO2 VRK3 FPGT-TNNI3K STAT1 STARD5 AP5M1 COL28A1 CCNL2 NSFL1C PDXK MTHFD1 TIMMDC1 NCAPH2 BPIFB6 ACOT8 MBOAT2 DYRK1A ABI3BP SULT1A1 FAM13A UQCRB PHF19 C2 U2SURP TBC1D17 TMCC1 PRRG2 PPP1R7 VCF2 SCAF11 PHKG2 ANKRD29 GABRA1 UCHL5 DNAJB6 ELMO1 GRM7 SIGIRR HTR4 CDH16 SLC12A5 MAG SHLD1 CSTPP1 SHOC1 POMT2 MIGA2 HEATR6 ELK4 CHM LGSN CALML4 CLCN3 ADAMTS19 HBG1 ERICH3 CDH23 SLC39A3 URI1 RHOC SEC31B ZNF526 HEATR5A LDB3 FCHSD1 ERO1A CFDP1 USP4 CMC2 TNS3 BRIP1 TRPM4 CCNDBP1 BRSK2 PRPF39 METTL25B GPR107 ZNF646 HECTD2 ZFYVE21 LYN MAP4K2 RSKR ZNF76 POLM WDR93 ACSM2B PARVG NFATC4 NTRK3 SLC37A3 ANKRD49 KAZN ULK4 BRF1 SLC24A5 MAPKAP1 PARP11 ZNG1A SCFD1 DNAJC17 AK9 TUT7 TCF25 ADAMTSL1 PGAP2 MTAP PRKDC ARMC9 SF3B1 CCNYL1 CCDC148 PTP4A2 RIPOR1 LAMB3 ATP2A2 CRACDL WDR73 PHF3 GRAMD1A SSBP1 NAPA CFAP46 E2F6 TM9SF1 FRS3 ORC4 SPEF2 SLC4A11 HYAL3 ATP6AP1 ZNF599 BOC DTYMK C19orf47 ZFPM1 STIM2 AGK LGALS8 ISY1 PDE4DIP BICD1 DGKQ SNX24 LHCGR CDCA7 MYL5 ABCD3 EMP3 TTLL2 SYNCRIP ACSF2 DDX54 DCTD GABRA2 PCNX2 WNT2 ARMC2 PSMB5 MAP3K13 GMNC USP40 PCDH1 LEKR1 GTF2IRD2B BBS12 SUMF2 TMPRSS13 PSME4 ING4 PCSK7 PSME3IP1 BEND6 KDM6B EIF4E1B TARBP2 CIAO2A AKT3 KCNQ5 MSH2 IL5RA ALG11 ZNF385D SOS2 SIRT2 HIGD1B ASB1 FIG4 RABL2B NSUN5 CGRRF1 ALB DROSHA ZNF710 SH2B1 PIGX MSL3 CLPX ZNF677 SRCIN1 KIF27 TXNL1 TMEM53 EEF2KMT CTSC FBN1 DNAH10 SLC49A4 AP1G2 ZCCHC4 NBPF14 ZCCHC2 MFN1 TNFRSF1A SOCS2 NDUFS4 AMOTL1 SLC44A2 SULT1A4 DLG1 METTL17 PARP8 SIN3B RHOBTB2 SLCO1A2 SLC13A3 SLC13A2 KLC1 HYAL2 TXNL4B UNKL FEZ1 ATP9B MYO18A USP45 GRHL3 ATG12 LZTFL1 PEX13 FBXO27 SLC9B2 GRK3 ITSN2 CYP20A1 SRD5A1 MASP1 TPGS2 MAP2K3 CCDC9 NDUFA11 PIGF BANF1 KCNMA1 RUVBL2 MED21 HOOK1 TSC1 EIF4A1 ECM2 FRAS1 FKBP10 MDN1 B9D1 ADGRG1 MITD1 NDUFAF6 PLSCR1 SLFN13 P4HA3 MRPS14 PTPN14 YIPF3 NLGN4Y PPFIA1 OXR1 GTF2IRD2 UBA52 F10 CCNK F8 CERS5 CELA3B PFKFB2 ARL1 DAAM2 CARD14 CDC23 GPAA1 IL17D RNF212 LARGE1 EFCAB5 HGF LYRM9 DTX3 NPSR1 BPGM EVL PTK6 PDIA3 AMY1B ZC3H7A AMT EIF2B3 MORN4 OPA3 CYB561 TMEM248 ATP2A1 DST SPRED2 DOCK10 SEPTIN10 TTC14 RPS17 ATRNL1 PRDM2 VPS35 CNOT6L SUPT16H MCMDC2 FRMD4B PPOX LAMC1 GEMIN6 ATL3 ZNF257 SLC36A2 CHRNA4 PIGG COG1 TEP1 ZNF169 NFS1 RBM28 SLC35A5 MYL6B POLK PPIE TSC22D3 PLEKHA7 DYNC2I2 MAD1L1 SP110 OCEL1 PAM16 GOLGB1 LSM5 FARP2 GRN ABCB8 APLP2 CDADC1 ATXN7L1 SKAP2 CRYZL1 GGT1 PPAN CENPI ANKRD36C DAPL1 ENTPD5 ZFC3H1 TAF5L EIF3D CACNA1D PCBP2 ANKRD10 PHF14 SUGP2 NT5DC1 NDUFS8 S1PR5 ASAP3 CFAP221 PLCB1 LARP6 DNAI4 RNF141 NIT2 ZNF451 SLC13A1 HMGCLL1 PDE5A MECP2 CCDC24 SLC12A1 CAPN1 CD96 ZFP28 PIK3C3 TNC SRSF10 DPY19L4 EPHA6 SLC16A3 CTNNB1 ITGA6 DDX31 TCEA2 ACVRL1 ZNF365 MYO1B ADH5 UNK TRIM2 RPL15 MAN2A2 EIF4E2 DPP7 DNASE1L3 BUD23 GATAD2A ARAP3 DIO1 PLD1 SGSH ELP6 PLA2G6 KPNA1 CFAP100 ASXL1 RPL3 FLT1 AHCTF1 PSMF1 NDUFA3 RUNX2 TMCO6 MED24 MLIP BSDC1 WDR13 BCL2L13 TRMT5 DEF8 ACOT12 CFAP61 BDH1 ISLR NCOR2 THAP2 ST6GALNAC1 INTS2 ARK2C TTC38 PRRT2 ATP6V0B MTMR1 C2orf68 CCDC159 DNAAF4 STXBP2 HPS4 EHHADH RFX7 CNOT7 RELA PPP2R5C NR1H4 KCTD17 PDHA1 ACP1 CENPT LGI1 ELMOD3 GARIN2 TRIM59 CDK18 PRR15 COBL CPT1B RBBP4 DTNA ARRDC1 CREB1 USP33 LRRIQ3 SMC1A CFAP43 MVK PLIN2 SF3A2 DRC9 STK11IP HYDIN BTF3L4 HSBP1 PTPRJ STX2 DIXDC1 RNF216 DECR1 TDRKH PROSER1 DENND3 COL10A1 PCMTD1 PTCH1 PARD6G XRRA1 ERAP1 HRH1 CD44 SCGN STX3 ZNF765 ST7 STX16 RECQL4 ZPR1 SEMA4D LSM14B RSRP1 HAUS3 HIF1AN RNF130 PPFIBP1 ECHDC1 KLC4 MIA2 ABCD4 USH1C FBXO3 PIK3C2G FAM3D TERB2 PIN1 SIM2 RAD23B MARCHF7 RIC8B EFHC1 ANXA8 MED12 KIAA1328 ADORA3 NOL4L UMODL1 SERPINA1 TOP3B ZFYVE28 GPNMB CFAP65 AP4S1 CPT1A PPP1R12B SRRM2 PSMD12 JADE1 PRDM11 MORN1 RBFOX2 AKAP8 RAD51B ZDHHC18 UGT3A1 DGCR8 TBCK ARK2N LONP2 NUP85 ZNF226 NMD3 HID1 HECTD4 ANKDD1A MCM3 CDKN2A AMY1A ZNF480 USP48 NPRL2 NPHP1 OAZ3 FBXO22 ANKRD13B TDP1 KLC3 HIVEP1 MFAP3L SPIDR GPRC5C GYPB MTA3 SH3TC2 FOXP4 RNASE11 TSNARE1 ST3GAL6 DNAH14 KHNYN TBCEL MPI PSD4 SIK3 NEMP2 DMTF1 TBC1D8B FAT1 ANP32A POU6F1 RABEP1 DHRS11 S100PBP HDAC9 PCSK6 KIF1B KLK3 DSG2 HACD1 RMDN1 ME3 WDR87 USP7 ZNF266 SCRN3 BEAN1 KATNB1 FLCN SGF29 TRDN DOCK5 TNFRSF10C DEK BRCC3 SPARC ZNF449 RINT1 CCDC150 TNFAIP8 CLDND1 ARHGEF3 ANK3 THRA LANCL2 ZDHHC3 LPAR2 PPP4C XRN1 NR2C1 TRAF3IP3 VXN SLC11A1 CCDC186 RSL1D1 ZNF790 THADA ECHDC2 GABARAPL1 PPP1R3A PTPN13 FRMD5 SPG7 SLF2 JHY APH1B INO80C PLEKHG4B ZNF200 MMRN2 DCN MOCS2 EOLA1 INTU GTF2I CFAP157 RNF144A PYCR3 SGK2 CFLAR CYP4F3 ATF7 REEP4 LCORL GRIN2B PAFAH1B1 CKB NCAPG DCTN5 SLC6A15 PLG BCL2L1 DFFB EBPL UBXN4 KIF9 WLS DUOXA2 LCAT WWP2 IFT88 ELP3 SPINK5 NDUFS3 CAMKMT ZNF66 CYP2R1 MCCC1 LRRC28 ASPH SENP2 ST8SIA1 LIMK2 NDE1 MSI2 ANPEP EPS15L1 NOVA2 WDR62 TANK PIH1D1 PFAS SPEG CROT AMDHD2 WSCD1 LARS1 C1QTNF6 ABCC6 CCNC CFAP95 CCDC97 CD163L1 CCDC88A ZCCHC8 CCDC60 RNF175 RETREG2 ALS2CL CSNK1D FBXL2 GHDC TMEM237 TRIOBP TMEM240 ELOVL5 BCL2L2 CREM ABCC3 ZNF414 NUDT1 CLPB CLEC2D LRR1 RMP64 RPGRIP1L RERE EFCAB6 LMO7 EIF4A2 CCDC25 NUP37 RNF34 PASK GPRC5D TSPAN9 FANCD2 GTF3C2 MAMLD1 ATP6V1D PBX1 CHMP2A DDC LIPT1 SLC37A2 KALRN ADHFE1 NEDD4L PPP2R1A SP100 ARMC8 RTTN WDR27 NAALADL2 AK2 DDX60 SPAG16 SLC6A9 GARNL3 YJEFN3 DHX29 ZNF19 CDKL5 HAUS4 CCDC157 FAM120C SH3BP2 HBP1 POLI ARSB DEPP1 MEIS2 UBXN6 ABCF2 SLC27A1 DCD ZC3H10 DIPK2B NFIA ITPRIP MROH1 DMGDH RLIG1 GPSM2 BAD USP3 SPHK2 RPP14 VAC14 RAD1 ABI2 LPA LUC7L IL17RE WDR90 SP140L PMPCB NDUFA9 RNF19A RIC3 ANAPC15 OSBPL3 STK3 DNAH7 AQR SAT1 PRLR UQCR10 FAM177A1 PHLDB2 SLC39A13 ABCA3 SLIRP ETV4 NRP1 MYO5C MDGA1 RPL27A RANBP1 ZNF573 KLF7 SUN1 TOP2A CDK2AP2 KCNAB2 PTK2 KNOP1 VWDE IL33R DGKE FSHR ZNF219 USP12 NDUFB5 ANKRD42 NDUFV1 PIGQ MLLT6 GNPTAB CFAP54 NECAB3 HOOK2 NHSL1 CIRSR MTMR10 ITGA7 ZNF207 PKMYT1 NPEPPS GLS CSMD2 SERPINF1 PRKCA DNAJC12 PGM2 ACADVL NRDE2 DCDC1 PLCZ1 PEX10 FHAD1 MAP3K12 NRG1 SEPTIN8 NDUFAB1 MCM9 ECE2 METTL3 ARHGAP45 RIOK2 ACOX2 CYFIP1 PPP2R1B EXD3 ABCA6 ATRX SMG7 ODF2 ABLIM3 PPARG ICAM5 MYO19 KRABD3 DIS3L2 NNT PTCHD4 SYNE2 PHKB CKAP4 XKR6 RIPK2 GNAI2 ERN2 PCDH11Y PI4KB SESTD1 PRSS21 VIPR1 VWA5B1 C1GALT1 SYNJ1 BTBD7 METTL8 ISCU MBD3 TPM1 MKLN1 FKBP15 BRD9 MFSD6 BCAN FAM193B WDR6 CELF1 QDPR ZNF446 CHRNA3 ZHX3 SEC14L2 ITSN1 PLA2G4F PCDH15 PPM1A HDAC10 ACSM5 CELA2B ANXA2 SSH3 NGEF MYO1A IL11RA CCDC40 ABCA2 COX7A2L SHLD3 SMIM11 PLD3 IMPG1 TERF2IP NISCH BBS9 TSC22D1 ZNF655 SKIC2 NGLY1 MASP2 CC2D2A MAPK8 PRELID1 CAPRIN1 MED16 WDR75 DNAAF8 TBC1D2B L3MBTL1 ZNF197 ARPC4-TTLL3 CPAMD8 DDX46 IKBIP CEP89 N4BP2L1 USP29 OBSCN FAM20A PHYKPL ZNF251 ZNHIT3 AKAP6 ANXA11 DDR1 PSMG4 BORCS8 NDRG2 AK7 ICMT ACBD4 LIG1 KIAA1191 LLGL2 PTPN23 ALDH1L1 ZMYM2 STAT6 SMTN FAM234A WDR35 ZNF527 GABPB1 SFXN2 ZNF528 ERP29 C2orf15 LMNA ABCG5 CSAD NDUFB2 LCA5L SLC38A6 COX18 KARS1 INAVA SORBS2 SYT10 LENG8 CCNL1 C17orf58 GRINA RPL26 DNAJC18 DRAM1 HSD11B2 PHF12 SIPA1L3 RBCK1 SEC61A2 WNK2 TTC17 FOXN3 TAF7 WHR1 LIPE PLA2G4C RBM6 PRKCE BCL6 SETD5 FUZ PCSK5 SRI PTPN4 DNAJA2 DMPK ZDHHC8 RABGAP1L TBC1D7 GLG1 ZNF322 CES2 WDR83 ANKRD9 MKS1 FAABTP COQ4 FTH1 MLLT10 NFASC PCMTD2 COIL MYO15B CCDC81 USE1 MTMR3 DDX39B ARHGAP26 CDK16 ABCC8 TSN ZBTB45 MED17 ZNF320 MINK1 CEP44 ECSIT FNDC3B CEACAM1 CYP3A5 APOL3 ATP11B GABRG2 ACSM2A SPTLC1 DYM ZCCHC10 PPP2R2D RALGPS1 RASSF7 TM2D3 SNX5 CTBS TIA1 NRSN1 PLEKHA5 CSF3R SLC38A5 RGL3 ARR3 ADD1 TBPL1 XRCC3 ING3 PRRG1 SLC25A16 ATP8B3 NEK11 EOLA2 PLRG1 CDH9 FBLN1

Column: 12276_2024_1289_MOESM8_ESM.xlsx-ratio_0_8_tumor-Unnamed_0
Genes (1178): CREM STXBP2 ELOVL5 RECQL4 RTTN MRPS17 SPAG17 NUTM2D TP53AIP1 SDR39U1 RPS9 DGKH CENPU DHRS11 ERCC1 MAP4K2 ZC3H18 GARIN1A UCHL5 EPHA6 ATP5MG APH1B ACBD4 SLC35B1 RBM4B CCDC150 PMPCA PLCZ1 PLEKHA5 CUTA SCRN3 ATP2B3 AIP ST8SIA3 TMEM41B ADAMTSL1 DCDC1 H2BC18 BOC RPL11 WLS ACOT11 MED12 CEP43 CREB1 ME2 PDE5A BUD23 PHKG2 GABARAPL1 ZBTB8A EIF3D TCEA2 NIN PARP12 SYNCRIP LZTFL1 RAD23B GOLGA7 ING4 EIF2S1 MTCH1 NDUFS4 MED8 SPTB SLC16A14 NRBF2 UTP6 PCDHGA5 ABLIM2 LYRM9 ZHX3 MTCH2 FCGR1A WIPF3 C6orf136 TBCEL PFDN6 GARNL3 CALM1 TOP3B MED14 TARBP2 PIGF UCKL1 ZC3H7A BCL9 CD163L1 ABCC8 RPL30 ARMC9 METRN C1GALT1 DYM HIBCH LEPROTL1 SLC29A2 SNX24 BCAS4 RAB28 PIGX AK7 UGT3A1 KCTD17 CLIC5 KATNB1 BLTP3A GDAP2 C4orf36 MYO1B ERO1A PARP8 SNURF NMD3 PRRC1 ATP2A1 KICS2 GRINA POLK DPP7 ZFC3H1 CAMK1D GNB1L PCDHGA7 PRR14L ZFR RBM41 GRN AHI1 SGSM2 ANXA11 EPM2A SCUBE2 EIF4A2 NRSN1 EYA4 ZNG1A PACS1 DEK ELMO2 CEP104 ZNF428 SAMD9 PGAP2 MRPL17 UGT1A1 PMPCB PIH1D1 DOCK11 DNAI1 NPR2 SDR16C5 USP7 NCDN BTF3L4 TBC1D7 PCLO PIH1D2 NSL1 ZNF263 NEK2 SEC14L2 PPM1M PPM1A FHAD1 DMKN ZNF451 ALG9 SLC12A5 RHOC CHD2 CPAMD8 RNASEL L3HYPDH TBPL1 LSM12 STIM2 ZNF76 TGIF2 CAMK2D KDM1A PTHLH SLMAP LMNA RNASEH2B TAP2 PCDHA9 PLA2G4C USP4 RPL31 CNRIP1 MRPL23 CAPRIN1 VAPB GPSM2 TMPRSS11D CNOT7 ATP2A2 METTL26 LZTS1 UNK PSG5 ISCU SRRM2 NDUFB4 SLC44A1 MTHFD1 SLC7A7 OSCP1 TXNRD2 TPI1 CHRNA3 DDR1 PCDH7 ABI2 ATPAF1 SAP18 CCDC40 PPP2R1A DIMT1 SLC37A3 RPL36A ANKRD65 MAD1L1 RTRAF CLK3 ITPK1 UNC119 CYLD PPP2R5C FAM120C CYFIP1 VPS13A RIC3 SRI ATP11C ACADVL PCSK7 AP4S1 VPS13C SLC37A2 ACVRL1 MRPL11 ECHDC2 COA3 LGI1 SIGIRR TRIM59 CFAP92 SLC39A3 RAVER2 SLC52A1 ATP6V0B PCBP2 AMT MYO15B CCDC142 RALYL CFI TDRKH IL18BP STYXL1 CD46 FARP2 KIDINS220 SPATA3 H2BC15 HTR4 LINS1 SLC6A16 PLCG1 ST7 FPGT-TNNI3K ATXN7L1 PIP4P1 CRADD APOM SALL3 TXNL4B MAPKAPK2 STX2 HEATR6 LRRC23 METTL8 DHRS4 IZUMO4 PLSCR1 TUBGCP3 BBS7 STAMBPL1 TNC MPHOSPH8 RAN MRPL37 NDUFB5 MRPL4 CLCC1 SGSM3 PTCH2 RNLS PPP3CB DNAJB6 PCDHGA2 RPS23 PRELID1 VWDE DMPK LYRM4 NIT1 CCS CD44 PARP11 ECHDC1 GGT1 CEP68 ISY1 PIK3C3 SEPTIN10 GIT2 CCDC24 NUDT21 SMCO4 RNF144A RTKN2 ST6GALNAC1 TIMM50 PCDHGB6 FEZ2 ADORA3 MTAP REG1B UQCC5 PRTFDC1 EEF1E1 RNF212 TTC14 NT5C AKT3 PTEN RASAL2 REEP5 NFASC TPM2 PABPN1 ME3 NPHP1 TRIM4 FARP1 CYP2R1 ZDHHC6 B4GALNT4 POLR1C PLD3 CD47 AP1G2 RFC3 ABCA2 FASN MRS2 LRCH4 ORAI3 PIGG NFATC4 CCNK OSTN MYO1A DST SCFD1 CSF3R ENTPD4 SKIC2 RBFOX2 CRELD1 DHRS4L2 PHLDB2 DIO1 TRAF3IP3 LRCH3 KLHL27 ABHD17A HAUS3 BSDC1 SETD5 NR2C1 RPL15 LARGE1 CFAP46 OBSL1 SH3BP2 SLC17A4 ANKLE2 NPSR1 RUVBL2 FGFR3 AHNAK PSMB5 OSMR ELP3 ZC3HAV1 ESR1 OBP2B PRLR SLC7A6OS INPP4B SLC35E4 EGLN3 FAM177A1 NSA2 DDX10 PDS5B CALCOCO1 MRPL43 DCBLD1 ETV7 TMEM14B GLMP MPG RPGR EIF5A2 CSNK2A1 PLEKHM3 DCTN5 NPC1 FMN1 TUBB6 PGM2 RNF166 CSNK1D NEK6 CTNND1 MAN2B2 KIAA0586 LCAT UQCRB FAM50A BCCIP FTCDNL1 PITRM1 SLC6A7 CPSF1 UPK1A TRPA1 IL5RA NRG1 DNAJC18 SCAF11 FOXK2 EIF4E1B PPP2R1B WWP1 DNAH10 SERPINA1 TCERG1 HPS3 FANCD2 EPS15L1 CCDC17 PCLAF JPT1 IFT20 SIDT2 SRSF10 DDX39B TPGS2 PARP6 TMCC1 PEX11A C1RL RABEP1 CP RPL26 TEX30 DCN EIF3K GYPB CCNG2 PAFAH1B2 NSUN5 VRK3 GDA PTPMT1 PTK2 NTPCR CYP4F3 EDF1 KCNMB3 STRIP2 RMND1 GGCT INPPL1 MS4A18 HPGD KDM7A SLC44A2 RIOK2 EVL DTNA TNFSF13 NOL8 RAPGEF3 LARP7 SYNE2 STX3 BPTF CNOT6L MORN3 SIPA1L3 TM2D3 ZNF525 PHKB EOLA1 HIF1AN ECE2 CCDC39 FAT1 OXR1 LUC7L FBXO42 SOCS2 POLR2E RASSF8 EBPL ERN2 ARHGEF39 MARCHF7 ABLIM3 SPIDR B4GALT1 CD38 DNAJB2 SH3TC2 MINK1 JMJD6 BBS9 ATP9B RIC8B PCMTD2 C2 H2AZ2 SLC24A1 TMEM248 S100A6 C1orf52 STK11IP PAX4 KDM2B VAMP2 PREPL PFKFB2 SSPN DIAPH2 KIF21B CLCN3 TRPM4 PPIE SHE GTF2IRD1 SBF2 USH1C TANGO2 ADGB NGEF ZFTRAF1 ZNF473 NFATC1 N4BP2L1 SUN1 CCDC159 SLC15A4 CDC27 GTF2A2 ZNF318 OAS1 LMO7 SLC35F5 XRN1 ARPIN STX18 LDB3 RFESD OBSCN MAT2A YIPF3 ZDHHC18 AGAP1 RANBP1 TXNDC17 QDPR RNF4 PHF12 ZNF19 TMPRSS13 PRXL2B TP53BP1 AKNAD1 CD160 ELMOD3 ZRANB3 SGK2 SLC38A6 PDCD2 KCNC4 PBX1 AKAP6 SH3PXD2B CDK20 CYCS PLEKHG2 ZNF771 ITSN1 ESPN ETHE1 BCL2L1 TVP23A TYK2 MPI SYTL2 MXRA8 VAC14 MLXIPL ANKDD1A ATP13A3 CFAP221 FUCA2 SNAP29 SLC38A5 ZNF462 AP5M1 ZNF197 SIRT2 NUTM2B ITGA6 RPL18 FIG4 LGSN ATRX CFLAR CFAP61 NUCLEOLIN RAC3 YIPF6 STON1-GTF2A1L WDR54 SNX12 CEP44 THYN1 CDCA3 CENPC SLC4A10 RPL3 RNASE11 TIA1 CGREF1 NGLY1 SORBS2 RAMP3 PSMB3 UBIAD1 ZCCHC4 PSMD9 TCF25 PLD1 HDAC9 ALKBH2 CCDC97 CLDND2 DHX36 ARMC8 ASPSCR1 SLC39A13 PDPK1 TOR3A SERINC5 CCDC88A MON2 CENPF TAF8 KARS1 ZC4H2 NANS TSEN34 SENP2 RFX7 FFAR4 STRADA CFAP68 EFTUD2 PIM2 RNF130 POLD4 HBP1 MBD3 DNAAF4 URI1 MEAF6 ZDHHC8 SLC35E1 RSL1D1 HNRNPA2B1 RPS14 TCIRG1 RHOF BDKRB1 CDKN2A ZC3H8 KLK3 ACOX2 MKS1 KIAA1328 STAT6 TBXT P4HA3 CPLX1 KIF1A MUC12 SERPINF1 LIG3 ZNF365 DENND3 GSTM3 ZG16B GABPB1 ZNF646 NAPA METTL17 GANC RBPMS DIS3L2 PDE4D CLDND1 PLEKHA7 C19orf47 SLC35G1 LPIN3 EMX1 FABP1 MSH2 EFCAB10 PPP1R12B SUGP2 CBY1 MAN2A2 CALML4 RNASEH2C MAF GHDC MRPL35 BACE2 RALGPS1 SPINDOC WDR13 C5orf46 SLC9B2 DNAH14 MFSD6 AKAP9 GRHL3 HSPA4 AGR3 CDK10 TSG101 CLDN7 NDUFC2 ERAP1 KLK15 LHCGR WDR83 FNBP1 FAHD1 ANKRD9 ENTPD5 DCD TMEM120A SLC25A16 AUNIP SNX14 KDM5C CGRRF1 MED16 POLG WFDC6 KRTAP5-10 SF3B1 MBD5 SEMA4D SPRED2 C2CD2L CTNS THG1L ZNF195 GYS1 RAB3GAP1 ARL6 NDUFAB1 EPB41L5 TMEM165 NF2 MYL6 SERF1B MDGA1 ATP11B TTC23L TRIOBP AP1M1 ARHGEF9 VEZT PRODH2 DTX3 SYNPO2 C12orf76 MECP2 DPY19L4 AMDHD2 ATP6V1D OSBP2 ILKAP SNX5 DTYMK ATRNL1 GARIN2 SEC24C USP40 FXN RIPK3 SULT4A1 EED CES2 SLC35A5 LIPE CROT PI4KB MED21 BICD1 MLIP NDUFS8 FUZ RALA GLT8D1 RBBP4 NDRG2 DRAP1 DNAJC5G INTU OMA1 NR1I3 PASK NTRK3 MAPK8 PCDH15 PPARGC1B THAP4 FAM234B ACOT8 SDHD SEC61A2 EIF2S3B BRF1 ABCF2 ZNF207 SELENOV NECAB3 ARPC5 EIF4A1 ATG12 CCNYL1 CHRNA5 SCARA3 UNKL GAK KNOP1 TAB1 ZNF710 SYNJ2BP-COX16 SRCIN1 ANKRD29 TBC1D17 CCDC25 CDKL5 TSC22D1 FBXO22 USP33 CPT1A DNASE1L3 TMPO RIPOR1 AHCTF1 MTA3 MRPL12 CRYZL1 KAT2A CNGB3 KLF7 KNTC1 PHF7 TSNARE1 CPSF6 RPS27L NDUFS2 MAPKAP1 DCTD AP1S2 PPP4C OAZ3 TCEAL6 ODF2 MPND CKLF CAV1 EDNRB PSPC1 ELSPBP1 CC2D2A SMG7 LRRC28 MIA3 CLEC16A ALG11 SSBP1 NFIA AK2 NUP98 NIPAL3 PLA2G4F SLC19A1 TIMMDC1 PILRA ADD1 MIOX SLC36A2 SAV1 PRKDC BRSK2 PCNX4 CEP78 TASOR FRMD5 RPL23A TRIM65 EMX2 CCNL1 PIBF1 ESR2 PPP1CC NCOR2 ZNF865 PLRG1 RAD51B TM9SF1 ZNF414 MROH1 LEMD1 TMEM196 RNF220 SPINK5 LCORL L3MBTL1 MCMDC2 SGSH FCHSD1 FBN1 FMNL3 HECTD4 LSM14B KIF22 ZNF396 ECM2 EEFSEC SEPTIN8 RPS7 CCDC88B MCCC1 NUP37 TSPAN9 MXRA7 ANK3 CERS5 PXMP2 GRM7 CCNC SLC6A9 MTCL2 ANKRD13B HDGFL3 CFAP251 CELA3B DCLK2 KIF1B SSH2 ARL6IP4 MAP2K3 MTREX LRR1 RNF17 SULF1 FBXO3 LFNG SLC35E2B ARHGAP26 SPG7 ELP6 MCM3 RCOR1 TANK UBXN6 MEIS2 DMTF1 PKP3 FBLN1 PCDH1 IFT172 BRD9 DHRS12 NDUFA13 NOL4L ECSIT ALB PCNX2 KIAA2012 ARR3 RBPJL NDST4 SLF2 RASGRF2 USF3 NPL GTPBP10 POLA2 TXNL1 SPATA7 NNT UBE2K TBC1D8B PPARG KATNAL2 TTC38 GTF3C2 PABPC1L RPGRIP1L GPS2 PKMYT1 IGF1 RAD51 NADK GNPTAB HMCN1 PMP2 LIMK2 PDE4DIP TMEM177 FRMD3 CCDC186 BCAM ABHD14A CLEC2D DGKE CUL9 PIGK TEP1 SLC22A23 NECAP1 AGAP6 NDE1 ERI3 LAMP2 SSR3 PSD4 CXADR KLC1 PDLIM5 GOLGB1 MTMR1 TRIM2 CYB561 SH2B1 MINDY1 DNAH7 IFT81 XRRA1 ARL1 OCEL1 CLEC4M MITD1 GLS SLC35A2 PPP5C SMTN GPM6B TPM1 PCDHGA6 SULT1A1 RERE GBA2 KCNMA1 FAM193B FAABTP NUP85 BAIAP2 LENG8 PSMD5 CCNDBP1 KHDC4 DMGDH SPEF2 SLC6A15 LIG1 MARCHF10 STAT1 TIMM21 PCDHGA1 GALC ZXDC DDX60 ITSN2 CNOT3 RYR1 PHB1 RCC1L TUSC3 IL15RA DEF8 TDP1 COX7C SMN1 LLGL2 KIF16B PPFIBP1 PPP1R15A ARAP1 GPRC5D RASSF7 PSME1 SMC1A ELK4 MED28 CRB3 MZT2B WNK2 IL11RA COX15 EIF2B3 KIAA1217 GXYLT2 B9D1 DOCK10 GLG1 H3-3B TUBGCP4 JMJD1C NECTIN2 TMEM184C KLHL29 EOLA2 PTOV1 PAQR9 SYNJ1 CEACAM1 FAM234A CDK2AP2 CSTPP1 CDK16 BRAF LAMB3 KCNQ2 RIC1 COG1 DDX54 ANKRD42 C9orf85 CKB VEGFA PLCB1 METTL25B SHROOM2 TFAP2A ABI3BP ANXA2 HIVEP1 SLC39A8
